Paper: PMC12132398
Gene lists read by software from the paper's tables and supplementary files (Rummagene). Names were converted to human gene symbols, whatever the organism studied; row order is not kept.

Column: media-1.xlsx-Merged_data-Table_S1_Phosphoproteomic_analysis_of_phosphorylation_regulated_during_release_from_HU_arrest_experiment_1_and_in_the_presence_or_absence_of_PPM1Di_experiment_2
Genes (1910): AAAS, AAK1, AATF, ABCC4, ABCE1, ABCF1, ABCF2, ABI1, ABI2, ABL1, ABL2, ACACA, ACBD3, ACD, ACLY, ACOX1, ACOX3, ACSL3, ACTA1, ACTN4, ADAM9, ADAR, ADARB1, ADCY6, ADD1, ADNP, AEBP2, AFAP1, AFF1, AFF4, AGAP1, AGAP2, AGAP3, AGFG1, AGGF1, AGO2, AGPS, AHCTF1, AHDC1, AHI1, AIFM1, AJM1, AJUBA, AKAP1, AKAP8, AKAP9, ALDH18A1, ALG1, ALG3, ALG5, ALS2, ALYREF, AMD1, AMER3, AMFR, AMPD2, ANAPC5, ANK2, ANK3, ANLN, ANO6, ANXA1, ANXA2, ANXA4, AP1AR, AP1M1, AP1M2, AP2A1, AP3B1, AP3D1, APBB2, APC, API5, APTX, AQR, ARAF, ARAP3, ARCN1, ARF4, ARFGEF2, ARHGAP45, ARID2, ASAP1, ASCC2, ASCC3, ASH1L, ASH2L, ASPM, ASXL1, ASXL2, ATAD1, ATAD2, ATAD5, ATF1, ATF2, ATF3, ATF7, ATF7IP, ATG13, ATG4D, ATG9A, ATN1, ATP7A, ATR, ATRIP, ATRX, ATXN2, AUP1, AXIN1, AXIN2, AZI2, BACC1, BACH1, BACH2, BAD, BAG2, BAG3, BAG4, BAG6, BAHD1, BANP, BAP1, BARD1, BAZ1A, BAZ1B, BAZ2A, BBX, BCAR1, BCAS3, BCL6, BCL7C, BCL9L, BCOR, BCR, BECN1, BEND3, BET1L, BICD1, BICD2, BICRA, BIRC6, BLM, BMI1, BMP2K, BMS1, BNIP2, BOP1, BORA, BPTF, BRAF, BRAP, BRAT1, BRCA1, BRCA2, BRD1, BRD2, BRD3, BRD4, BRD7, BRD8, BRD9, BRF2, BRIP1, BRMS1, BRPF1, BRPF3, BRSK1, BRSK2, BRWD1, BRWD3, BTAF1, BTBD7, BTBD9, BTRC, BUB1, BUB1B, BUB3, BUD13, BZW1, C1QBP, C1orf116, C2CD2, C2CD3, C2CD5, C6orf58, C9orf78, CAAP1, CABLES1, CADM4, CALD1, CALM3, CARF, CASC3, CAV1, CBARP, CBLL1, CBX1, CBX3, CBX4, CBX5, CBX6, CBX7, CBX8, CBY1, CBY3, CCAR1, CCAR2, CCDC6, CCDC88A, CCDC88C, CCDC9, CCNB2, CCNB3, CCNE1, CCNE2, CCNH, CCNK, CCNL1, CCNL2, CCNT2, CCNY, CCP110, CCSAP, CCT6A, CCZ1B, CD276, CD2AP, CD33, CD44, CDC16, CDC20, CDC23, CDC26, CDC27, CDC37, CDC40, CDC42BPA, CDC42BPB, CDC42BPG, CDC42EP1, CDC5L, CDC6, CDC7, CDCA2, CDCA3, CDCA5, CDCA7, CDCP1, CDK1, CDK10, CDK12, CDK13, CDK16, CDK17, CDK18, CDK2, CDK5, CDK7, CDK9, CDKL5, CDR2, CDR2L, CDS2, CDT1, CDYL, CEBPB, CECR2, CELF1, CENPA, CENPB, CENPC, CENPF, CENPH, CENPI, CENPN, CENPO, CENPQ, CENPT, CENPU, CEP55, CEP68, CEP72, CEP76, CEP85, CEPT1, CETN2, CETN3, CGNL1, CHAF1A, CHAF1B, CHD1, CHD1L, CHD2, CHD3, CHD4, CHD5, CHD6, CHD7, CHD8, CHD9, CHEK1, CHERP, CHMP7, CHTOP, CIC, CINP, CISD3, CIZ1, CKAP4, CLCC1, CLCN2, CLCN7, CLINT1, CLIP2, CLIP4, CLK1, CLK2, CLK3, CLK4, CLMN, CLN6, CLOCK, CLPX, CLSPN, CMIP, CNNM4, CNOT2, CNOT3, CNPY3, COBL, COG1, COIL, COMT, COPA, COPB2, COPE, COPRS, CPAP, CPEB4, CPNE3, CPSF1, CPSF3, CPSF4, CPSF6, CPSF7, CRACD, CREB1, CREM, CROCC, CRTC1, CRTC2, CRTC3, CRY1, CSDE1, CSNK2B, CSPP1, CSTF2, CSTF3, CTBP2, CTIF, CTR9, CTSV, CUL4A, CUL4B, CUX1, CWC22, CWC25, CYCS, CYLD, DAPK3, DAXX, DBF4, DBNL, DCAF1, DCAF8, DCK, DCP1A, DCP1B, DCUN1D5, DDA1, DDB2, DDI2, DDX1, DDX10, DDX17, DDX20, DDX21, DDX23, DDX24, DDX28, DDX3X, DDX41, DDX42, DDX46, DDX5, DDX50, DDX51, DDX52, DDX53, DDX54, DDX55, DEAF1, DENND2B, DENR, DGCR8, DHCR7, DHX16, DHX29, DHX37, DHX38, DHX40, DHX57, DHX8, DHX9, DIDO1, DIP2B, DIS3, DKC1, DLG1, DLG5, DMAP1, DMXL1, DMXL2, DNM1L, DNMBP, DNMT1, DOCK1, DOCK5, DOCK6, DOCK7, DOCK9, DOT1L, DPH1, DSCC1, DSG2, DSN1, DTD1, DTL, DTNA, DTNB, DTX2, DTX3L, DUT, DYNC2I1, DYRK2, E2F1, E2F2, E2F7, E2F8, EAF1, EAF2, ECT2, EDC3, EDC4, EEF1B2, EEF1D, EEF1G, EEF2, EEFSEC, EEPD1, EFHD2, EFNB1, EFR3A, EGFR, EGR4, EHBP1, EHD1, EHD2, EHD4, EHMT1, EHMT2, EI24, EIF2A, EIF3A, EIF3B, EIF3D, EIF3E, EIF3F, EIF3G, EIF3H, EIF3J, ELAVL1, ELF1, ELF2, ELF4, ELK3, ELK4, ELL, ELL2, ELMO2, ELOA, ELP1, EMD, EME1, EMG1, EMSY, ENDOV, ENTR1, EP400, EPC1, EPHA1, EPHA2, EPHB2, EPHB4, EPN1, EPN2, EPN3, EPPK1, EPS15, EPS8, ERBB3, ERBIN, ERCC3, ERCC5, ERCC6, ERF, ERI1, ESCO1, ESCO2, ESF1, ESPL1, ESPN, ESRP1, ESS2, ESYT1, ESYT2, ETAA1, ETFA, ETV3, ETV6, EVA1C, EVL, EVPL, EXO1, EXOC1, EXOC2, EXPH5, EYA3, EZH2, F11R, FAF2, FAN1, FANCB, FANCI, FANCM, FARP1, FARP2, FAS, FAT1, FAT3, FBRS, FBXL2, FBXO5, FBXO6, FCHO2, FDX1, FGD4, FGD6, FHL2, FKBP3, FLCN, FLII, FLNA, FLNB, FLNC, FMNL2, FNBP1, FNBP4, FNIP1, FOS, FOSL1, FOSL2, FOXA1, FOXC1, FOXD2, FOXJ2, FOXJ3, FOXK1, FOXK2, FOXM1, FOXO3, FOXP1, FOXP4, FRMD5, FRMD6, FRMD8, FRS2, FRYL, FUBP1, FUBP3, FXR1, FXR2, FYTTD1, G3BP1, G3BP2, GATA5, GBF1, GCH1, GDAP1, GFI1, GFPT1, GFPT2, GGA3, GGT7, GIT1, GLA, GLE1, GLI4, GLIPR2, GLIS2, GLIS3, GLYR1, GMIP, GNL1, GNL3L, GNPAT, GOLM2, GON4L, GP1BB, GPAT3, GPBP1, GPKOW, GPN1, GPRASP2, GPRC5A, GPSM2, GRHL2, GRHPR, GRIN1, GRSF1, GSK3A, GSX1, GTF2I, GTSE1, GULP1, GZF1, H1-0, H1-10, H2AX, HABP4, HACD3, HACL1, HADHA, HAT1, HAUS6, HBS1L, HCCS, HCFC1, HCFC2, HDAC1, HDAC2, HDAC3, HDAC4, HDGF, HECW1, HECW2, HELLS, HELZ, HELZ2, HERC1, HERC2, HGH1, HIBCH, HID1, HIPK2, HIPK3, HIRA, HJURP, HLA-A, HM13, HMCES, HMGA1, HMGA2, HMGN1, HNF1B, HNF4G, HNRNPC, HNRNPD, HNRNPF, HNRNPK, HNRNPL, HNRNPM, HNRNPR, HNRNPU, HOMEZ, HPS5, HRH1, HSPA9, HSPB1, HTRA2, HUWE1, IBTK, ICE1, ICE2, IER3, IFIH1, IFT43, IFT54, IGF2R, IKZF4, ILF2, ILF3, IMPA1, INF2, ING4, ING5, INTS10, INTS12, INTS5, INTS7, INTS9, IP6K1, IQCC, IQCE, IRAG1, IRF5, IRF6, IRS1, IRS2, ISL1, ISL2, ITGAL, ITGAM, ITPKA, ITPKB, ITPR1, ITPR3, ITSN1, ITSN2, IVNS1ABP, IWS1, JADE1, JADE3, JAG2, JCAD, JDP2, JMY, JPH1, JUN, JUNB, JUND, KANK1, KANK2, KAT6A, KAT6B, KAT7, KCNH2, KCTD1, KCTD3, KDF1, KDM1A, KDM1B, KDM2A, KDM2B, KDM3A, KDM3B, KDM4A, KDM4B, KDM5A, KDM5B, KDM5C, KDM6A, KDM6B, KHSRP, KIAA1217, KIF14, KIF1B, KIF1C, KIF22, KIF23, KIF24, KIF2A, KIF2C, KIF4A, KIF4B, KIFAP3, KIFBP, KIFC1, KLC1, KLC2, KLC3, KLC4, KLF10, KLF13, KLF16, KLF3, KLF9, KMT2A, KMT2B, KMT2D, KMT2E, KNL1, KNOP1, KPNB1, KRI1, KRIT1, KRR1, KRT8, KRTCAP3, KTN1, LAD1, LAMA5, LARP1, LARP4, LARP7, LAS1L, LASP1, LATS2, LBR, LCOR, LCORL, LDB1, LDLRAP1, LEMD3, LENG1, LEO1, LIMA1, LIMD1, LIMK1, LIN37, LIN54, LIN9, LMNA, LMNB1, LMNB2, LMO7, LMTK2, LRBA, LRCH1, LRCH3, LRFN1, LRFN4, LRIF1, LRWD1, LSG1, LSM11, LSM12, LSR, LUC7L, LUZP1, LYN, LZTS2, MACF1, MADD, MAF1, MAFF, MAFG, MAFK, MAGI1, MAGI3, MAK16, MAML1, MAP1A, MAP1B, MAP1S, MAP4, MAP7, MAPK8IP3, MAPKAP1, MAPT, MARF1, MARK2, MARK3, MAST2, MASTL, MAT2B, MATR3, MAVS, MBD1, MBD2, MBD3, MBD4, MBD6, MBOAT7, MBP, MCAM, MCF2L, MCL1, MCM10, MCM2, MCM3, MCM3AP, MCM4, MCM5, MCM6, MCM7, MCM9, MCPH1, MCRS1, MCTP2, MDC1, MDFIC, MDM2, MDN1, MECOM, MECP2, MED1, MED12, MED13, MED14, MED15, MED16, MED17, MED18, MED19, MED24, MED26, MEF2A, MEF2C, MEF2D, MELK, MEPCE, MET, MEX3A, MEX3D, MFAP1, MFF, MFSD6, MGRN1, MIA2, MIEF1, MIER1, MIER3, MIGA2, MIIP, MINK1, MISP, MISP3, MKRN2, MLF1, MLF2, MLLT1, MLLT10, MLLT3, MLLT6, MLX, MON1A, MON2, MORC2, MORC3, MORC4, MOV10, MPHOSPH10, MPP7, MPRIP, MPZL1, MRGBP, MRTO4, MSH6, MSL1, MSL2, MSTO1, MSX1, MSX2, MTA1, MTA2, MTA3, MTBP, MTCH1, MTCH2, MTCL1, MTCL2, MTDH, MTFR1, MTMR3, MTMR4, MTOR, MTUS1, MTX3, MUCL3, MVP, MXRA7, MYADM, MYC, MYH10, MYH9, MYNN, MYO1C, MYO5A, MYO5B, MYO6, MYO9A, MYO9B, MYOF, MYPOP, MYRF, MYSM1, N4BP1, N4BP3, NAA30, NAB1, NAB2, NACA, NADK, NAF1, NASP, NAT10, NAV1, NAV2, NAV3, NBN, NBR1, NCBP1, NCBP3, NCK2, NCOA2, NCOA5, NCOA6, NCOA7, NCOR2, NCS1, NDC1, NDEL1, NDRG1, NDRG3, NEBL, NEDD1, NEIL3, NEK1, NEK4, NEK9, NELFA, NELFB, NELFE, NEMF, NFAT5, NFIA, NFIC, NFIL3, NFIX, NFKB1, NFKB2, NFRKB, NFX1, NFXL1, NGDN, NGRN, NHS, NHSL1, NIPBL, NKAP, NKD2, NKRF, NKTR, NLK, NMD3, NME2, NMT1, NMT2, NOB1, NOC2L, NOC3L, NOL12, NOL6, NOL8, NOL9, NOLC1, NOM1, NONO, NOP14, NOP2, NOP53, NOP56, NOP58, NOP9, NOS1AP, NOSIP, NPAT, NPHP4, NPM1, NR2C2, NR4A1, NR4A2, NRF1, NRIP1, NSD1, NSD2, NSF, NSMCE4A, NSRP1, NSUN2, NSUN4, NSUN5, NT5C, NT5C3A, NUCKS1, NUF2, NUFIP2, NUMA1, NUMB, NUMBL, NUP35, NUP42, NUP50, NUP54, NUP58, NUP88, NUP93, NUP98, NUSAP1, NXF1, OBI1, OCLN, OFD1, OGFR, OGT, OPHN1, ORC1, ORC2, ORC3, ORC6, OSBP, OSMR, OTUD3, OTUD4, OTUD5, OVOL2, OXSR1, PA2G4, PABPC1, PABPN1, PACS1, PAGR1, PAK1, PAK2, PAK4, PAK6, PALB2, PALLD, PALM, PALM2AKAP2, PALM3, PALS1, PAN2, PAN3, PANK2, PARD3, PARD6B, PARG, PARN, PARP1, PARP12, PARP2, PARP4, PARVA, PATJ, PATL1, PAXX, PBDC1, PBK, PBRM1, PBX2, PCBP1, PCBP2, PCDH1, PCF11, PCGF6, PCLAF, PCM1, PCNP, PCNT, PDCD11, PDCD4, PDE12, PDE3B, PDE4A, PDE7A, PDE8A, PDIA4, PDPK1, PDS5A, PDS5B, PDZD8, PDZD9, PEAK1, PELP1, PER1, PER2, PEX1, PEX19, PGAM5, PGK1, PGM1, PHAX, PHC1, PHC2, PHC3, PHF10, PHF11, PHF12, PHF2, PHF20, PHF23, PHF3, PHF5A, PHF6, PHF8, PHIP, PHRF1, PI4KA, PI4KB, PIAS1, PIAS2, PITX3, PJA1, PKN1, PKN2, PKN3, PKP2, PKP3, PKP4, PLCB3, PLCD3, PLCG1, PLCH1, PLD2, PLEC, PLK1, PML, PMPCB, PNISR, PNKP, PNO1, POGZ, POLDIP3, POLH, POLR1E, POLR1F, POLR1G, POLR2A, POLR2L, POLR3C, POLR3E, POP1, POTEE, PPARG, PPIB, PPIE, PPIG, PPIL1, PPIL4, PPIP5K2, PPM1D, PPP1CA, PPP1CB, PPP1R12A, PPP1R13L, PPP1R2, PPP2R1A, PPP4R2, PPP6R3, PPRC1, PQBP1, PRAG1, PRCC, PRDM2, PRDM4, PRDX3, PRKDC, PRKRA, PRPF3, PRPF31, PRR11, PRR12, PRR14, PSD3, PSIP1, PSMD1, PSMD2, PSMD4, PSMD8, PSPC1, PTBP1, PTBP3, PTGFRN, PTK2, PTOV1, PTPN2, PTPRA, PTPRU, PTS, PTTG1, PUF60, PUM1, PUM2, PURB, PWP1, PYCR2, QSER1, QSOX2, RAB12, RAB13, RAB14, RAB18, RAB1A, RAB23, RAB31, RAB6A, RAB7A, RAB8A, RAD18, RAD21, RAD50, RAD52, RAD54L2, RAF1, RAI1, RAI14, RALY, RAMAC, RAP1A, RAPH1, RARA, RASA3, RASAL2, RB1, RBBP4, RBBP5, RBBP6, RBBP8, RBL1, RBL2, RBM10, RBM12, RBM14, RBM15, RBM17, RBM20, RBM23, RBM25, RBM26, RBM27, RBM28, RBM3, RBM33, RBM34, RBM39, RBM4, RBM45, RBM4B, RBM5, RBM6, RBM7, RBM8A, RBMX, RBMX2, RBP1, RBP2, RBPJ, RC3H1, RC3H2, RCC1, RCC2, RCOR1, RCOR2, RECQL4, RECQL5, REEP1, REEP3, REEP4, REEP5, RELCH, RELL1, REPS1, RERE, RESF1, REST, REV1, REV3L, REXO1, REXO4, RFC1, RFC2, RFC3, RFC4, RFC5, RFFL, RFTN1, RFWD3, RFX1, RFX5, RFX7, RGL3, RGPD4, RGPD8, RGS11, RGS12, RGS3, RHOG, RIC1, RIC8A, RIF1, RIMS2, RIN1, RING1, RIOK2, RIOX2, RIPK4, RLF, RLIM, RMDN3, RMI1, RMP64, RNF10, RNF31, RNF34, RNF6, RNPC3, RNPS1, RO60, RPA1, RPAP2, RPAP3, RPGR, RPL14, RPP30, RPP38, RPRD2, RPTOR, RRAGC, RRAS, RRAS2, RRBP1, RREB1, RRP1, RRP1B, RRP36, RRP8, RSBN1, RSF1, RSRC1, RSRC2, RTEL1, RTKN, RTN1, RTN3, RTN4, RUNX1, RUNX2, RUNX3, RYBP, SAAL1, SACS, SAFB, SAMD1, SART3, SASH1, SATB2, SAXO6, SBF1, SBNO1, SCAF4, SCAF8, SCAP, SCFD1, SCLT1, SCML2, SCNM1, SCRIB, SCYL2, SCYL3, SDE2, SEC62, SELENON, SENP1, SENP2, SENP3, SENP7, SEPTIN7, SEPTIN8, SEPTIN9, SETD2, SETD5, SETX, SF3A1, SF3A2, SF3A3, SF3B1, SF3B2, SF3B3, SFPQ, SGO1, SGO2, SGPP1, SH2D5, SHB, SIN3A, SIN3B, SIPA1, SIX4, SKA2, SKA3, SKI, SKIC2, SKP1, SKP2, SLBP, SLC1A4, SLC30A6, SLC31A2, SLC33A1, SLC43A2, SLC44A2, SLF2, SLIRP, SLK, SLMAP, SLTM, SLU7, SLX4, SMC1A, SMC3, SMC4, SMC5, SMC6, SMCR8, SMG1, SMG8, SMG9, SMTN, SNAI1, SND1, SNIP1, SNRPA, SNRPD2, SNTA1, SNTB1, SNTB2, SNW1, SNX16, SNX18, SNX19, SNX2, SNX27, SON, SORBS3, SOX13, SOX18, SOX9, SP1, SP100, SP110, SP2, SP3, SP4, SPAG1, SPAG9, SPECC1, SPECC1L, SPEG, SPEN, SPHK2, SPIDR, SPIN1, SPTBN1, SRC, SRCAP, SRP68, SRP72, SRPK1, SRPK2, SRPK3, SRRM1, SRRM2, SRRT, SRSF1, SRSF2, SRSF3, SRSF4, SRSF5, SRSF6, SRSF7, SRSF8, SRSF9, SSBP3, SSBP4, SSH1, SSH2, SSH3, SSRP1, SSX2IP, STAG1, STAG2, STAU1, STAU2, STBD1, STIM1, STIM2, STIP1, STK10, STK11, STK24, STK26, STK3, STK39, STMN1, STRN, STRN3, STRN4, STT3B, STUB1, STX10, STX12, STX18, STX7, SUCO, SUDS3, SUFU, SUGP1, SUGP2, SUMO3, SUPT5H, SUPT6H, SUPV3L1, SURF6, SUZ12, SVEP1, SVIL, SYAP1, SYBU, SYMPK, SYNE1, SYNE2, SYNE4, SYNJ1, SYNPO, SYNRG, SYTL1, SYTL2, SYTL3, SYTL4, SYVN1, SZRD1, TAB1, TAB2, TACC1, TACC2, TACC3, TADA1, TADA3, TAF1, TAF12, TAF15, TAF1C, TAF1D, TAF2, TAF3, TAF4, TAF5, TAF6, TAF6L, TAF7, TAF9, TAF9B, TANC1, TANC2, TAOK1, TAOK2, TAOK3, TARBP2, TASOR, TBL3, TCEA1, TCF20, TCF25, TDRD5, TEAD3, TEAD4, TELO2, TENT4B, TERF2, TES, TET2, TET3, TEX2, TFAM, TFAP4, TFDP1, TFEB, TFPT, TGS1, THAP3, THOC1, THOC2, TIA1, TIAL1, TIAM1, TIAM2, TICRR, TINF2, TIPIN, TJAP1, TJP2, TJP3, TKT, TLK1, TLK2, TLN1, TLN2, TMA16, TMC8, TMCC1, TMCC2, TMCC3, TMF1, TMOD3, TMUB2, TMX1, TMX2, TNIK, TNK1, TNS2, TNS3, TOB1, TOB2, TOE1, TOM1, TOMM34, TONSL, TOP1, TOP2A, TOP2B, TOP3A, TOR4A, TOX4, TP53, TP53BP2, TPD52, TPD52L1, TPD52L2, TPGS1, TPPP, TPR, TPRN, TPX2, TRA2A, TRA2B, TRAF4, TRAF7, TRAK1, TRAK2, TRAM1, TRAP1, TREX1, TRIM24, TRIM28, TRIM3, TRIO, TRIP10, TRIP12, TRIT1, TRMT1L, TRMT61A, TROAP, TRPM4, TRPT1, TRRAP, TRUB1, TRUB2, TSC1, TSC2, TSSC4, TTC14, TTC7A, TTC7B, TTF1, TTF2, TTYH3, TULP3, TWF1, TWF2, TXLNA, TXLNG, TYK2, U2AF2, U2SURP, UACA, UBAC1, UBB, UBE2O, UBE2T, UBE3A, UBE4A, UBE4B, UBN1, UBN2, UBP1, UBQLN2, UBR4, UBR5, UBTF, UBXN7, UCKL1, UFD1, UFL1, UHRF1, UHRF2, UIMC1, ULK1, ULK3, UMPS, UNC5B, UNK, UPF1, USB1, USF1, USP9X, UTP11, UTP18, UTP20, UTP6, UVSSA, VAMP1, VAPB, VASP, VCL, VDAC1, VDAC2, VENTX, VGLL4, VIPAS39, VPS11, VPS18, VPS25, VPS35, VPS50, VRK3, VSIR, WAC, WAPL, WASF2, WBP11, WBP4, WDCP, WDR11, WDR12, WDR20, WDR26, WDR3, WDR33, WDR43, WDR44, WDR48, WDR59, WDR62, WDR7, WDR70, WDR72, WDR74, WDR75, WDR82, WDTC1, WEE1, WFS1, WHRN, WIPF2, WIPF3, WIZ, WNK1, WRAP53, WRN, WWC2, WWTR1, XAB2, XBP1, XPC, XPO1, XPO4, XPR1, XRCC1, XRCC4, XRCC5, XRCC6, XRN2, YAP1, YLPM1, YRDC, ZBED4, ZBED6, ZBTB2, ZBTB3, ZBTB5, ZBTB6, ZBTB9, ZC3H3, ZC3H4, ZC3H8, ZC3HC1, ZEB1, ZFHX3, ZFP90, ZFP91, ZFR, ZGRF1, ZHX2, ZHX3, ZIC5, ZMYM3, ZMYM4, ZMYM6, ZNF2, ZNF22, ZNF24, ZNF34, ZNF48, ZNF84, ZNRF2, ZYX, ZZEF1, ZZZ3
